Gene lists read by software from the paper's tables and supplementary files (Rummagene). Names were converted to human gene symbols, whatever the organism studied; row order is not kept.

Genes (37): CCL18 HLA-DQB2 IGSF6 CETP GSTM1 LILRA2 WFDC2 SLAMF8 SLC37A2 CD300LF CCRL2 DISP2 CAPG CIROZ KMO IFI30 MARCO GTSF1 ARPC4-TTLL3 CD180 LILRA6 P2RY11 GJB2 LY86 RXFP1 CCL3 GRIK3 C3orf80 LILRB4 RAB42 PNPLA3 CLDN10 OLR1 HCAR2 TDO2 SLC34A2 CXCL9
Column: ymj-66-780-s002.pdf-0-TRBV23-1

Genes (32): GPR68 CD48 ADA2 SCIMP SLAMF7 SIGLEC7 NPL FOLR1 NCR3 NCF2 DPEP2 CD80 LY9 IRF5 TFEC KLHL6 FPR3 SIRPB2 PTPRO SLC7A11 CD84 HLA-DMB ITGB2 SPATA12 PTAFR SDC1 FOXP3 SIGLEC10 BCL2A1 ITGAX FBP1 CXCL8
Column: ymj-66-780-s002.pdf-1-DHRS9

Genes (36): CCR1 PLAU SIGLEC6 HAVCR2 LRRC25 RPGRIP1 ARL11 LST1 CD86 NCF1 SLC8A3 LAIR1 SLC7A7 CD300LB LILRB1 IRF8 BTK SIGLEC9 TNFRSF9 PILRA CMKLR1 CD33 CNKSR2 AOAH PKHD1L1 CD68 MAFB ACP5 SPI1 PCDH11X CTSS NFAM1 TBXAS1 PARVG ENPP6 CCL4
Column: ymj-66-780-s002.pdf-2-NTM

Genes (37): TLDC2 FERMT3 DOK3 TPSB2 TASL BATF MPEG1 SASH3 PLCB2 CLEC7A GALNT6 NCKAP1L LAPTM5 TBC1D2 TIPE2 GCSAML MYH14 CD52 IFITM10 DUSP10 CD83 SLC31A2 CFAP57 CDH1 AQP9 PLEK SYK SLC68A1 VAV1 SPN LGMN FCER1G CD53 SLC12A8 PIK3R6 TPSAB1 C3AR1
Column: ymj-66-780-s002.pdf-3-LRRC15

Genes (38): IL2RA CD14 NCOR2 OSGIN1 SCNN1B NLRC4 EVI2B NCF4 DES TPSD1 TRAF3IP3 CD300A FGR NINJ2 HTR7 VAMP8 KBTBD8 FYB1 SLC2A9 CD300C ITGAM CYP1B1 LYPD6 PTPN6 CXCL16 HLA-DOB IL10RA GPR65 CRYBG2 TYROBP CYP27A1 SELPLG ZMYND15 CD38 AK5 ERMN KLRG1 TNFSF8
Column: ymj-66-780-s002.pdf-4-DOCK2

Genes (36): CELF5 MPP1 AIF1 NFKBIE CBLN4 CR1 CSMD2 EVI2A ZNF385A NLRP3 DKKL1 GAB3 MNDA LCN12 ADGRE2 SP6 IL2RG CRTAM B3GNT8 PTPN22 HCST CDC50B TLR2 DENND1C CAPN12 PHACTR1 MYB SNTB1 SLC43A2 IL21R PIK3AP1 TNFAIP6 ARHGAP30 GATA3 IL12RB1 TMEM125
Column: ymj-66-780-s002.pdf-5-GRIN2B

Genes (39): GPR84 PDCD1LG2 COLEC11 PTPRJ PHEX PARP15 TMC8 FCGR2A SIGLEC16 IKBKE GLA PTPRC GPR174 SAMSN1 ELOVL2 CLEC5A AMPD3 SLC17A5 FGD3 LCP2 CORO1A ANXA3 DOK2 RHOH VDR SLC16A3 FCGR3A TMEM26 SYN2 PTPN7 KLF15 HPGD ADA DBNDD1 IKZF1 SCML4 CTSC ARHGAP15 IL1B
Column: ymj-66-780-s002.pdf-6-GNA15

Genes (39): SLA TGFBI CST7 CLN8 GSAP ARL17B H3C11 NLGN1 TNFAIP8 CYTH4 CTSL TXK ICAM1 CD200R1 NOD2 KCNA3 CD96 IZUMO4 ARL4C ITPRIPL1 TEC SP140 ITK NR1D1 CLEC4A PDGFD ZAP70 CD163L1 PMAIP1 CTSB RAC2 GPRC5C NUP62CL KCNMA1 PYHIN1 GFI1 SLC46A3 NTNG2 PLBD1
Column: ymj-66-780-s002.pdf-7-PDE4DIP

Genes (29): SKAP1 NTN4 ARL17A ARAP2 LACC1 SMAD9 MRO CASP1 TCF7 CHST7 IL32 HPGDS IL16 RINL NLRC3 TBX3 FBLN5 PTPRE ADAM33 RAB27B CCDC188 CFAP251 REEP1 PRUNE2 GALM GASK1A KLHL13 NSF MAB21L1
Column: ymj-66-780-s002.pdf-8-PLCXD2

Paper: PMC12568438
